Paper: PMC4259905
Source: Rummagene, which extracts columns of genes from supplementary tables. Genes are given as human symbols even where the study used another organism, and not in the table's order.

Column: nutd201440a.nxml--Gene_transporter
Genes (7): SLC5A1 SLC5A4 SLC5A11 SLC5A9 SLC5A2 SLC5A3 SLC5A10
